Gene lists read by software from the paper's tables and supplementary files (Rummagene). Names were converted to human gene symbols, whatever the organism studied; row order is not kept.

Genes (139): ABCB10, ADD2, AHSP, ALAD, ALAS2, ANKLE1, BLVRB, BOLA2, C9orf40, CA1, CAT, CDC27, CLC, CNRIP1, COPS3, CPOX, CR1L, DCAF11, DHRS13, DNAJC9, DPM2, DYTN, E2F4, EIF1AY, EIF2AK1, EPB42, EPOR, EPX, ERMAP, FAM117A, FAM178B, FBXO7, FECH, FOXH1, FXN, GAR1, GATA1, GCLM, GFI1B, GLRX5, GYPA, GYPB, GYPC, GYPE, HBA1, HBA2, HBB, HBD, HBE1, HBG1, HBG2, HBM, HBQ1, HBZ, HMBS, HPS1, HSF1, ICAM4, IFIT1B, IL40, KCNH2, KEL, KLF1, LAGE3, LBR, LXN, LYL1, METTL13, MFSD2B, MIMS2, MINPP1, MOSPD1, MPDU1, MPO, MRPL37, NANP, NARF, NFE2, NME4, NPRL3, NT5M, OR10Z1, PABIR2, PCLAF, PIGQ, PKLR, POMGNT2, PPME1, PPOX, PRDX2, PRKAB1, PRSS57, RAB6B, RAD23A, RANBP10, RBX1, RCCD1, RFESD, RHAG, RHCE, RHD, RNASEH2B, RNF123, SAMM50, SEC14L4, SLC22A16, SLC25A21, SLC25A37, SLC25A39, SLC43A1, SLC48A1, SLC4A1, SMIM1, SNCA, SNX22, SPTA1, STRADB, SYNGR1, TAL1, TANGO2, TFDP1, TLCD4, TMCC2, TMEM14B, TMEM14C, TMEM86B, TOP1MT, TRIM10, TRIM58, TSPAN17, TSPO2, UBAC1, UROD, UROS, VBP1, XK, XPO7, YPEL4, ZNF551
Column: 10585_2026_10430_MOESM2_ESM.xlsx-Table_S1-Unnamed_3; 10585_2026_10430_MOESM2_ESM.xlsx-Table_S1-Unnamed_4

Genes (177): ABCC4, ACRBP, ACTG1, ADIPOR1, AHCTF1, ALOX12, ANO6, AQP10, ARHGAP45, ARHGAP6, ARPC1B, ARPC5, ARRB1, BEND2, BORCS6, BPIFB3, C12orf76, CACTIN, CALM3, CARD19, CAVIN2, CCDC85B, CCND3, CDKN2D, CENPT, CGRRF1, CMIP, CMTM5, CTSA, DCLRE1A, DERA, DMTN, DUSP22, EHD1, EIF4G2, EMC3, ERV3-1, ETFA, FAM110A, FBXW5, FCHO1, FERMT3, FLNA, FNTB, GAS2L1, GMPR, GNAZ, GNG11, GP1BA, GP6, GP9, GPX1, GRAP2, GTPBP2, H2AC6, H2AC8, H2BC11, H2BC21, H3-3A, H3C10, HEXIM2, IKBKG, INKA1, INKA2, ITGA2B, ITGB3, KIF2A, KIFC3, LAMTOR1, LGALS12, LIMS1, LPAR5, LY6G5C, LY6G6F, MAD2L1BP, MAP3K7CL, MARCHF2, MAX, MEPCE, MIF4GD, MIGA2, MINDY1, MLH3, MMD, MOB3C, MPIG6B, MPL, MSANTD3, MSN, MTURN, MYL6, NAP1L1, NCOA4, NOMO1, NRGN, NT5C3A, NXF3, OAZ1, ODC1, OR2B6, OST4, P2RY1, PARVB, PF4, PIP4P2, PPBP, PRR7, PRUNE1, PSAP, PSTPIP2, PTCRA, PTMA, PTPN18, RAB32, RAB37, RAP1B, RASGRP2, RGS10, RGS18, RNF11, RPA1, RPLP1, RPLP2, RSU1, RUFY1, S100A8, SAMD14, SCGB1C1, SCGB1C2, SCN1B, SECISBP2, SH3BGRL3, SLC10A3, SLC35D3, SLC38A12, SLFN14, SMIM3, SMOX, SNAP23, SNN, SPDYC, SPIN2B, STRN4, TAGLN2, TBXA2R, TLN1, TMA7B, TMEM219, TMEM39B, TMEM40, TMEM50A, TMEM64, TMSB4X, TMSB4Y, TNFSF4, TRAPPC1, TRAPPC3L, TREML1, TSC22D1, TUBA4A, TUBB1, UBA7, UBAC2, UBL4A, UXS1, VAMP7, VDAC3, VPS26C, WBP2, XPNPEP1, YWHAH, ZCCHC17, ZGLP1, ZNF367, ZNF438, ZNF778, ZYX
Column: 10585_2026_10430_MOESM2_ESM.xlsx-Table_S1-Unnamed_5; 10585_2026_10430_MOESM2_ESM.xlsx-Table_S1-Unnamed_6

Genes (17): CD14, CD19, CD247, CD27, CD3D, CD3E, CD3G, CD4, CD68, CD8A, CD8B, CEACAM8, CEBPE, CR2, FCGR3A, MS4A2, NCAM1
Column: 10585_2026_10430_MOESM2_ESM.xlsx-Table_S1-Unnamed_7

Genes (18): CD14, CD19, CD247, CD27, CD3D, CD3E, CD3G, CD4, CD68, CD8A, CD8B, CEACAM8, CEBPE, CR2, FCGR3A, MS4A2, NCAM1, PTPRC
Column: 10585_2026_10430_MOESM2_ESM.xlsx-Table_S1-Unnamed_8

Genes (17): CDH1, EPCAM, ESR1, KRT14, KRT17, KRT18, KRT19, KRT5, KRT6A, KRT6B, KRT6C, KRT7, KRT8, MUC1, PGR, SCGB2A1, SCGB2A2
Column: 10585_2026_10430_MOESM2_ESM.xlsx-Table_S1-Unnamed_9; 10585_2026_10430_MOESM2_ESM.xlsx-Table_S1-Unnamed_10

Genes (97): ADIPOR1, AHSP, ALAS2, AP2M1, ATP5F1E, BLVRB, BNIP3L, BPGM, BSG, BTF3, C9orf78, CA1, DCAF12, DCUN1D1, DPM2, EIF1, EIF3J, ELOB, EMC3, EPB41, FAXDC2, FBXO7, FGFR1OP2, FIS1, FKBP8, FTL, GLUL, GNAS, GYPC, HBA1, HBA2, HBB, HBD, HBG1, HBG2, HEMGN, LGALS3, MAN1A2, MARCHF8, MBNL3, MIMS2, MKRN1, MPP1, MYL4, MYL6, NCOA4, NFE2, NINJ2, NPRL3, OAZ1, OPTN, PDZK1IP1, PFDN5, PRDX5, PRDX6, PSMF1, RIOK3, RPL12, RPL21, RPL31, RPL32, RPL41, RPL7, RPLP1, RPS11, RPS12, RPS14, SCLT1, SEC62, SELENBP1, SELENOK, SERF2, SKP1, SLC25A37, SLC25A39, SLC38A5, SLC4A1, SLF1, SLTM, SNCA, SPECC1, ST13, STMP1, TAX1BP1, TENT5C, TNS1, TPT1, TRAK2, UBA52, UBB, UBE2D3, UBL7, WDR45, YBX1, YBX3, YIPF6, ZC3H6
Column: 10585_2026_10430_MOESM2_ESM.xlsx-Table_S4-Supplementary_Table_4_List_of_the_most_highly_expressed_genes_in_RBCs_PLTs_and_WBCs_Genes_expression_level_determined_using_the_median; 10585_2026_10430_MOESM2_ESM.xlsx-Table_S4-Unnamed_1

Genes (98): ACTB, ACTG1, ALDOA, AP2M1, ARHGAP45, ATP5F1E, B2M, CALM1, CALM3, CAVIN2, CCDC85B, CCND3, CFL1, CLDN5, CLU, COX4I1, CST3, EEF1A1, EHD1, EIF1, ENO1, FBXW5, FERMT3, FKBP8, FLNA, FTL, GNG11, GP9, GPX1, GPX4, H2AC6, H3-3A, HBA1, HBA2, HBB, HLA-B, HLA-C, HLA-E, IFITM2, LAMTOR1, LAPTM5, MSN, MT-ATP6, MT-CO1, MT-CO2, MT-CO3, MT-CYB, MT-ND1, MT-ND2, MT-ND3, MT-ND4, MT-ND5, MYL6, NAP1L1, NRGN, OAZ1, PF4, PKM, PPBP, PRKCB, PSAP, PTMA, PTPN18, RAC1, RIOK3, RPL10, RPL11, RPL13, RPL13A, RPL19, RPL3, RPL31, RPL34, RPLP1, RPLP2, RPS12, RPS14, RPS16, RPS18, RPS19, RPS20, RPS27, RPS27A, RPS29, RPS6, S100A8, S100A9, SERF2, SH3BGRL3, TAGLN2, TLN1, TMEM219, TMSB4X, TPM3, TPM4, TSPAN33, TUBB1, ZYX
Column: 10585_2026_10430_MOESM2_ESM.xlsx-Table_S4-Unnamed_4

Genes (88): ACTB, ACTG1, ALDOA, AP2M1, ARHGAP45, ATP5F1E, B2M, CALM1, CALM3, CAVIN2, CCDC85B, CCND3, CFL1, CLDN5, CLU, COX4I1, CST3, EEF1A1, EHD1, EIF1, ENO1, FBXW5, FERMT3, FKBP8, FLNA, FTL, GNG11, GP9, GPX1, GPX4, H2AC6, H3-3A, HBA1, HBA2, HBB, HLA-B, HLA-C, HLA-E, IFITM2, LAMTOR1, LAPTM5, MSN, MYL6, NAP1L1, NRGN, OAZ1, PF4, PKM, PPBP, PRKCB, PSAP, PTMA, PTPN18, RAC1, RIOK3, RPL10, RPL11, RPL13, RPL13A, RPL19, RPL3, RPL31, RPL34, RPLP1, RPLP2, RPS12, RPS14, RPS16, RPS18, RPS19, RPS20, RPS27, RPS27A, RPS29, RPS6, S100A8, S100A9, SERF2, SH3BGRL3, TAGLN2, TLN1, TMEM219, TMSB4X, TPM3, TPM4, TSPAN33, TUBB1, ZYX
Column: 10585_2026_10430_MOESM2_ESM.xlsx-Table_S4-Unnamed_5

Genes (25): B2M, CCDC170, COL6A3, DIS3L2, DOCK11, FOXP1, HNRNPH1, MACF1, MT-ATP6, MT-CO1, MT-CO2, MT-CO3, MT-CYB, MT-ND1, MT-ND2, MT-ND4, MT-ND5, MT-ND6, PTPRE, RPL18A, SAR1A, SRSF11, SRSF3, SYNE1, TTN
Column: 10585_2026_10430_MOESM2_ESM.xlsx-Table_S4-Unnamed_8

Genes (232): AAK1, ACLY, ACTB, ACTN1, ADAR, AGO3, AKAP9, AKT2, ALDOA, AMD1, ANAPC16, ANKRD11, ANKRD12, ANXA11, AP1M1, ARHGEF12, ARIH1, ARPC3, ARPP19, ASH1L, ATP5MJ, BCAS4, BRWD1, BZW1, CALCOCO2, CALM1, CALM2, CANX, CAPZA2, CAST, CD46, CELF1, CFL1, CHFR, CHP1, CLTC, COL6A3, COX7B, COXFA4, CPT1A, CS, CSDE1, CUX1, CYB5R3, DCP1A, DDB1, DNAJC10, DYNC1H1, DYNLL1, ECE1, ELAVL1, ELOC, EMC3, ERGIC1, EWSR1, FAM177A1, FARP1, FOXP1, FRYL, GAPDH, GAPVD1, GCC2, GGNBP2, GOLM2, GON4L, GSN, H3-3B, HECTD4, HM13, HNRNPA2B1, HNRNPC, HNRNPH1, HNRNPUL1, HOOK3, HSBP1, HSP90AA1, INSR, KIF1B, KMT2D, LARS1, LPP, MACF1, MAP3K13, MAP4, MARK3, METAP2, MIGA1, MLXIP, MROH1, MSI2, MT-ATP6, MT-CO1, MT-CO2, MT-CO3, MT-CYB, MT-ND4, MT-ND4L, MT-ND5, MT-ND6, MTCL2, MTDH, MYH9, MYL12A, NDUFA10, NDUFS1, NDUFV3, NEMF, NPEPPS, NPLOC4, NUBP2, NUP214, PAPOLA, PARK7, PATJ, PBX1, PDLIM5, PGK1, PIGT, PKM, PPIA, PRKD3, RAB11A, RABGAP1L, RAC1, RACK1, RBBP4, RDH13, RNF115, RNF213, RPL11, RPL12, RPL14, RPL15, RPL19, RPL23, RPL24, RPL27A, RPL28, RPL3, RPL30, RPL31, RPL32, RPL34, RPL37, RPL37A, RPL38, RPL39, RPL4, RPL6, RPL7L1, RPL9, RPLP0, RPLP1, RPLP2, RPS15A, RPS16, RPS17, RPS19, RPS20, RPS24, RPS27A, RPS29, RPS3, RPS4X, RPS6, RPS7, RPS8, RPS9, RPSA, RSF1, SAR1A, SAR1B, SCARB2, SEC31A, SECISBP2, SELENOW, SEPTIN9, SERF2, SETD5, SLC35E3, SMARCA4, SMG1, SNX5, SPECC1, SPG21, SPG7, SPPL2A, SPTAN1, SQSTM1, SRP14, SRRM2, SSR1, SSR2, STEEP1, SUMO2, SYAP1, SYNE2, TAGLN2, TAOK1, TASOR2, TAX1BP1, TFDP2, THOC2, TMEM192, TMEM59, TMOD3, TNRC6A, TOX4, TPD52, TPM3, TPM4, TTC1, TTC3, UQCRB, URB1, USP33, USP4, VAPA, VMP1, VPS13B, VPS13D, WDR1, WSB1, XIAP, XPO1, YIPF4, YME1L1, YWHAE, YWHAZ, ZNF106, ZNF791, ZZEF1
Column: 10585_2026_10430_MOESM2_ESM.xlsx-Table_S6_1-Unnamed_1

Paper: PMC13638734
